Gene lists read by software from the paper's tables and supplementary files (Rummagene). Names were converted to human gene symbols, whatever the organism studied; row order is not kept.

Genes (20): DDX42 ZSCAN32 FUBP1 CD9 TSC22D2 KIAA0513 ZBTB10 ZDHHC7 TIMM17B ST3GAL3 ADGRE1 CLDN5 MTHFD1 CPT1C WDFY2 KLHL15 GCNT2 LBHD1 CDKN1A ADAM15
Column: v2.xml-Table_8-EnsemblID

Genes (23): KIAA0513 CDKN1A ZBTB10 DCAF17 TSC22D2 KLHL15 ZNF417 TSLIG3A FUBP1 CD9 ZSCAN32 GCNT2 TUBE1 CLDN5 WDFY2 CPT1C MTHFD1 TIMM17B DDX42 ADAM15 ADGRE1 ZDHHC7 ST3GAL3
Column: v2.xml-Table_8-Gene_symbol

Paper: PMC13099223
